Paper: PMC4844455
Gene lists read by software from the paper's tables and supplementary files (Rummagene). Names were converted to human gene symbols, whatever the organism studied; row order is not kept.

Column: ott-9-2273.nxml--Gene
Caption: refine prognosis further.10 Other notable mutations present in MF and MDS/MPN are displayed in **Table 2**  Approximate frequency of common mutations associated with the classic myeloproliferative neoplasms and MDS/MPN overlap syndromes (% mutated)ETJAK2V617FJAK2 exon 12JAK3CALR exon 9MPLW515L and MPLW515KNRASKRASPTPN11NF1FLT3CSF3RCBLKITLNKTET2ASXL1DNMT3AIDH1/2UTXEZH2SETBP1SF3B1U2AF1SRSF2NPM1TP53RUNX1
Genes (24): ASXL1, CALR, CBL, CSF3R, DNMT3A, EZH2, FLT3, JAK2, JAK3, KDM6A, KIT, KRAS, NF1, NPM1, NRAS, PTPN11, RUNX1, SETBP1, SF3B1, SH2B3, SRSF2, TET2, TP53, U2AF1
